Paper: PMC6023880
Gene lists read by software from the paper's tables and supplementary files (Rummagene). Names were converted to human gene symbols, whatever the organism studied; row order is not kept.

Column: 41598_2018_Article_28093.nxml--Symbol
Caption: WNT pathway genes and the pathology of IC/BPS were examined using RQ-PCR, as previously described**2**  Sequences of the primers used in this studyCCR2MCP-1NFKBHB-EGFNGFnNOSiNOSeNOSARFCHATCHTPAROCT_1SMRTGLI-1PTC-1WNT2BWNT5AWNT4WNT8AWNT8BWNT11WNT10AWNT10B
Genes (17): CCL2, CCR2, CDKN2A, CHAT, NCOR2, NGF, NOS1, NOS3, SLC5A7, WNT10A, WNT10B, WNT11, WNT2B, WNT4, WNT5A, WNT8A, WNT8B
